Gene lists read by software from the paper's tables and supplementary files (Rummagene). Names were converted to human gene symbols, whatever the organism studied; row order is not kept.

Genes (8): ATP5PF, F5, F2, F10, F3, F8, F9, F7
Column: biomimetics-08-00484.nxml--No
Caption: study focused on testing the parameter sensitivity of Ada and C. Table 3 and **Table 4**  Sensitivity experiment of the parameter CF1F2F3F4F5F6F7F8F9F10Result

Paper: PMC10604473
